Paper: PMC7254030
Gene lists read by software from the paper's tables and supplementary files (Rummagene). Names were converted to human gene symbols, whatever the organism studied; row order is not kept.

Column: main.nxml--Gene_name
Caption: to have a putative functional relationship with inflammatory responses or autoimmune diseases (Table 1, **Table 2**)  List of compound heterozygous nucleotide variants following autosomal recessive inheritance pattern in CD familyCYP27B1HIF1ASMAD4MUC16FCGBPSLC7A4
Genes (6): CYP27B1 FCGBP HIF1A MUC16 SLC7A4 SMAD4
